Source: Rummagene, which extracts columns of genes from supplementary tables. Genes are given as human symbols even where the study used another organism, and not in the table's order.

Genes (303): ABCC2 ACP3 ACP7 AHRR APLF APOBEC3G APOL3 APOL6 AREG ARHGAP4 ARHGAP42 ARID5B ARL4C ARL4D ARSJ B3GNT5 BATF2 BAX BBS10 BCL2L15 BDNF BMP4 BST2 BTC C3orf62 CA12 CA2 CABLES1 CAMK2N1 CASD1 CAVIN2 CCDC3 CCDC9B CCL5 CD274 CD37 CDK6 CEACAM1 CEP70 CGNL1 CHST4 CMPK2 CNTNAP2 COL4A6 CRABP2 CSF1R CTSS CXCL1 CXCR4 CYB5R2 CYP20A1 CYP2J2 CYSRT1 DAPP1 DDO DDX60 DEPP1 DHDH DHX58 DNAH2 DNAI4 DNTTIP1 DPP4 DPYSL3 DTX3L EFNA5 EGR2 EHBP1L1 EIF2AK2 ENC1 EPSTI1 ERRFI1 EVA1A FAM221A FAM3C FBLN1 FGF14 FGFBP1 FN1 FSTL1 FXR1 FZD3 GAL3ST1 GALNT14 GALNT3 GARIN5A GNG2 GOLT1A GREB1L GRIN2B GSDME GTF2IRD2B H1-0 H2BC13 H2BC14 HELZ2 HERC6 HES1 HNF4A HOXB2 HOXB4 HOXB9 HS3ST1 HSPA2 HTR7 IAH1 ID2 ID3 IDUA IFI27 IFI35 IFI44 IFI44L IFI6 IFIH1 IFIT1 IFIT2 IFIT3 IFITM1 IFNL1 IFNL2 IFNL3 IGF2BP3 IGFBP3 IRF7 ISG15 ISG20 ITGB8 ITGBL1 KCTD15 KLK10 KLK11 KLK5 KLK6 KLK7 KRCC1 KRT13 KRT16 KRT19 KRT20 KRT32 KRT7 KRTAP2-1 KRTAP2-2 KRTAP2-3 KRTAP2-4 LAMP3 LARGE1 LCN2 LEMD1 LGALS1 LGALS9 LIPG LIPH LONRF3 LPAR1 LRG1 LRRCC1 MAB21L4 MAL2 MBNL3 MECOM MEF2C MEIOSIN MELTF MLLT3 MMP14 MMP20 MNS1 MOXD1 MPZ MUC16 MX1 MYB NCAPD3 NCF4 NECTIN4 NMI NR5A2 NRP1 NT5E NWD1 OAS1 OAS2 OAS3 OASL OR51B5 PAG1 PARD6B PARP10 PARP14 PARP9 PARVA PCDH7 PDE10A PDE3B PDLIM5 PEG10 PLA2R1 PLAAT4 PLAU PLEKHA4 PLPP3 PLSCR1 PLXND1 PPIL6 PPP1R14C PPP1R3G PRKAA2 PRKACB PRR15L PRSS23 PSMB10 PXDN RAB31 RASGRP3 RBP1 RBPMS RGS20 RHOBTB3 RIGI RIOX1 RORC RSAD2 RSPH3 RTBDN RUNX2 SACK1A SAMD13 SAMD9 SAMD9L SATB1 SCG2 SDC4 SDCBP2 SEMA3A SEMA3D SERINC2 SERPINI1 SESN3 SH3RF2 SHFL SIRPB1 SLC1A3 SLC2A1 SLC2A3 SLC39A8 SLC45A1 SLC6A20 SLFN5 SMAD6 SMAD9 SMIM1 SNTB1 SNX21 SOCS1 SOX4 SP100 SP110 SPATC1L ST6GALNAC3 STAT1 SVIL TACSTD2 TDRD7 TERT TESC THSD7A TIMP3 TINAGL1 TMC5 TMEM132B TMEM229B TNFSF10 TNS4 TRANK1 TRIM21 TRIM69 TRIQK TRPM8 TSPAN1 TSPAN2 TTC22 TUSC3 TWIST1 UBE2L6 USP18 VASH2 VGF VSNL1 VTCN1 WFDC3 ZDHHC13 ZNF226 ZNF426 ZNF432 ZNF550 ZNF573 ZNF595 ZNF608 ZNF704 ZNF827 ZNF850
Column: 13046_2019_1375_MOESM4_ESM.xlsx-307个差异基因的表达谱与相关信息_亚细胞定位与文献证实-symbol
Caption: cancer stem cells, p53-ctrl and p53-R273H spheroid cells were compared via Ballgown. In total, **4**  The list of differentially expressed protein coding genes (PCGs). (XLSX 128 kb)

Paper: PMC6712617
